Paper: PMC5877772
Gene lists read by software from the paper's tables and supplementary files (Rummagene). Names were converted to human gene symbols, whatever the organism studied; row order is not kept.

Column: ijms-19-00911.nxml--Gene
Caption: variants have been described to promote NAFLD progression. These variants have been summarized in **Table 1**  Genetic variants (SNPs) associated to NAFLD progressionPNPLA3MBOAT7APOBTM6SF2GCKRKLF6IL28BSOD2
Genes (8): APOB, GCKR, IFNL3, KLF6, MBOAT7, PNPLA3, SOD2, TM6SF2
